Paper: PMC13811943
Gene lists read by software from the paper's tables and supplementary files (Rummagene). Names were converted to human gene symbols, whatever the organism studied; row order is not kept.

Column: DataSheet2.pdf-13-No; DataSheet2.pdf-14-N_o
Genes (6): C2, C3, C4A, C5, C6, C7
